Source: Rummagene, which extracts columns of genes from supplementary tables. Genes are given as human symbols even where the study used another organism, and not in the table's order.

Genes (50): CCNB2 MELK KIFC1 KIF2C NDC80 DTL CDK1 MCM10 CENPM SPC25 ZWINT TROAP MYBL2 EXO1 PLK1 GTSE1 TACC3 RUMY2 CDCA3 RAD54L FOXM1 CEP55 TICRR CDCA8 KIF11 TPX2 PRC1 WDR62 CDC20 TOP2A PCLAF KIF18B ASF1B E2F2 KIF4A CENPA CDT1 SKA1 UBE2C UHRF1 CDC6 NCAPG HJURP SKA3 BUB1B KIF23 CDC45 CDCA5 GINS1 MKI67
Column: fonc-11-801506.nxml--Pos_Genes
Caption: low-risk genes for HCC, all of which had lower HR values (p <0.05) ( **Table 3**)  Overall survival analysis of the top 50 genes positively and negatively correlated with ASF1B in HCCNDUFAF1MLYCDMMAAHIBCHMCEECFHR4ALDH2GALNTL2ETFDHCCL14LDHDGABARAPL1ADH1BDHRS12KCTD21DNASE1L3SERPING1PDE2AC5orf33CDC37L1FAM82A1MCCC2ACAT1TTC38CYB5D2HSD17B4RHOBABCA9CFISUCLG2BTNL9PINK1ETFANHEDC2GTPBP10TK2MYO1BSLC27A5STBD1CBR4ADI1IVDFDX1AOX1CD300LGPORCPT2DSG1TM6SF2AQP9

Genes (50): CCL14 HIBCH ADH1B AQP9 NADK2 SLC27A5 LDHD MYO1B MMAA ALDH2 SERPING1 ADI1 FDX1 CFI TM6SF2 AOX1 MCCC2 CFHR4 STBD1 PDE2A CYB5D2 DHRS12 IVD CDC37L1 DSG1 POR MLYCD CPT2 TK2 GABARAPL1 CBR4 SLC9B2 RHOB KCTD21 HSD17B4 RMDN2 GALNT15 NDUFAF1 SUCLG2 PINK1 ABCA9 GTPBP10 DNASE1L3 CD300LG MCEE ETFDH BTNL9 TTC38 ACAT1 ETFA
Column: fonc-11-801506.nxml--Neg_Genes

Paper: PMC8787347
